Paper: PMC10835465 (part 6 of 6)
Source: Rummagene, which extracts columns of genes from supplementary tables. Genes are given as human symbols even where the study used another organism, and not in the table's order.

Column: mmc10.xlsx-Cluster_23-gene
Genes (337): A2M, ACKR5, ACP5, ADGRF5, ADGRL4, ADIRF, AFAP1L1, AFDN, AKAP12, AKAP19, AKR1C3, ALDH1A1, ALDH6A1, ANPEP, ANXA5, AP1S2, AP2M1, AP2S1, APP, ARHGAP29, ARHGEF12, ARL2, ARL4A, ARL4D, ARPC1A, ARRB1, ATOX1, BASP1, BEX3, BNIP3L, BRI3, BST2, C11orf96, C1QTNF1, C1orf21, C7, CALCRL, CALD1, CAPZA2, CAV1, CAV2, CAVIN1, CAVIN2, CCDC50, CCDC85B, CCL14, CCL23, CCND1, CD14, CD151, CD36, CD4, CD59, CDH5, CDK2AP1, CDKN1C, CETP, CFP, CHCHD2, CLDN5, CLEC1B, CLEC4G, CLEC4M, CLIC4, CLTA, CMTM8, CNN3, COL4A1, COL4A2, COL6A2, COPRS, COX7A1, COXFA4, CPNE2, CRACR2B, CRHBP, CRIM1, CRIP2, CSRP1, CTNNA1, CTNNAL1, CTSB, CTSD, CTSL, CXCL16, CYB5A, CYSTM1, CYYR1, DAB2, DHRS4L2, DLC1, DNASE1L3, DPYSL2, DSTN, DUSP5, DYNLL1, ECM1, ECSCR, EFNB2, EGFL7, EHD3, ELK3, EMCN, EMILIN1, ENG, EPAS1, EPHX1, ESAM, ETS2, EVA1B, EXOC3L2, F2R, F8, FAM167B, FCGR2B, FCGRT, FCHO2, FCN2, FCN3, FERMT2, FEZ1, FHL1, FKBP1A, FLT1, FSCN1, FTH1, FTL, FXYD6, FZD4, GAPDH, GAS6, GATA4, GBP4, GJA4, GLO1, GLUL, GNAS, GNB4, GNG11, GNG12, GPX3, GPX4, GRN, GSN, GSTO1, HEBP1, HES1, HHEX, HIBCH, HIF1A, HOMER3, HSPB1, HSPG2, HYAL2, ID1, ID3, IFI27, IFIT3, IFITM3, IGFBP4, IGFBP7, IL13RA2, IL1R1, IL33, IL6ST, INMT, INSR, JAM2, KANK3, KDR, KLF7, LAMB2, LAP3, LDB2, LEPROT, LGALS3BP, LGMN, LIFR, LIMCH1, LIMS2, LMNA, LMO2, LRMDA, LRRFIP2, LTC4S, LXN, LY96, LYVE1, MAF, MAP1LC3A, MARCKS, MARCKSL1, MEF2C, MEIS2, MGST2, MGST3, MRC1, MS4A6A, MYCT1, MYL12B, MYL6, MYO10, MYO1C, NAMPT, NDUFA8, NECTIN2, NFIA, NFIB, NFKBIA, NHERF2, NOSTRIN, NPC2, NPDC1, NPL, NPY1R, NR2F1, NR2F2, NRN1, NRP1, NRP2, NTN4, NUPR1, OIT3, PDE2A, PDK4, PDLIM1, PEA15, PELO, PGM5, PIM3, PLAAT3, PLIN2, PLK2, PLPP1, PLPP3, PLSCR1, PLTP, PLXDC2, PLXND1, POLR2L, POMP, PPFIBP1, PPM1F, PPP1R14A, PPP2CB, PRCP, PRDX1, PREX2, PRSS23, PRXL2A, PSAP, PSMB5, PTMS, PTPRB, PVALB, PXMP2, RAB20, RAC1, RALB, RAMP2, RAMP3, RAPGEF5, RASIP1, RASSF9, RBP1, RDX, RELN, RHOB, RHOC, RNASE1, ROBO4, RPP25, RRAS, S100A10, S100A13, S100A16, SC5D, SDCBP, SEC14L1, SELENOP, SELENOW, SEMA6A, SEPTIN10, SERF2, SERPING1, SGK1, SH3BP5, SHE, SIVA1, SLC27A3, SLC40A1, SLC7A8, SMTN, SNCG, SNX5, SOCS2, SOX18, SPARC, ST6GAL1, STAB1, STAB2, TAMALIN, TCEAL9, TCF4, TCIM, TCN2, TEK, TFPI, TFPI2, TGFBR2, TGFBR3, TGM2, TIE1, TIMP1, TIMP2, TIMP3, TINAGL1, TJP1, TM4SF1, TM4SF18, TMEM204, TMEM37, TNFSF10, TP53I11, TPM4, TSC22D1, TSPAN4, TSPAN7, TUBA1B, TUBB, UBB, VAMP5, VCP, VMO1, WARS1, WASL, YWHAE

Column: mmc10.xlsx-Cluster_24-gene
Genes (104): ARF4, CALR, CANX, CCR10, CD27, CD38, CD59, CD79A, CHPF, CKAP4, CLPTM1L, COPE, CPNE5, CRELD2, CTSH, CXXC5, CYBA, DCPS, DDOST, DERL3, DNAJB11, DNAJB9, DNAJC3, EAF2, ELL2, ERLEC1, FCRL5, FKBP11, GMPPB, GNG7, HDLBP, HERPUD1, HM13, HSP90B1, HSPA5, IRF4, ISG20, ITM2C, JCHAIN, JUN, KDELR2, LGALS1, LMAN1, LMAN2, MAN1A1, MANF, MEF2C, MLEC, MYDGF, MZB1, NANS, NCF1, NCOA3, NT5DC2, OSTC, P4HB, PABPC4, PALM2AKAP2, PDIA4, PDIA6, PDXK, PIM2, PLAAT2, PLPP5, POU2AF1, PPIB, PRDX4, RABAC1, RHOQ, RPN2, RRBP1, SDF2L1, SEC11C, SEC14L1, SEC61B, SEC61G, SEL1L, SEL1L3, SELENOS, SERP1, SLC44A1, SPATS2, SPCS1, SPCS2, SPCS3, SRM, SSR3, SSR4, ST6GALNAC4, SUB1, TENT5C, TMED10, TMED9, TMEM208, TMEM258, TMT1A, TNFRSF13B, TNFRSF17, TPD52, TXNDC11, TXNDC5, UAP1, UBE2J1, XBP1

Column: mmc10.xlsx-Cluster_25-Unnamed_0
Genes (259): A1BG, ABHD15, ABI2, ADPGK, AEBP1, AHI1, AKAP9, ALG2, ANTXR2, APEX1, ARF1, ARHGAP17, ARHGAP18, ARHGAP27, ARID1B, ASIP, ASPH, ATG101, ATP13A2, ATP6V0A1, B4GALT1, BAG1, BLTP2, BTAF1, CBFA2T3, CBX6, CCDC186, CCS, CD2AP, CDH23, CDKN2D, CDYL, CERS6, CHML, CIAO2A, CIB2, CLCN5, CLEC4C, CLN8, CMKLR1, CNP, COL26A1, COMT, CPNE3, CRYBG3, CSNK1E, CUEDC1, CUX2, CYP46A1, CYTH4, DAAM1, DBNL, DCK, DHTKD1, DNAJA1, DNAJC4, DNAJC7, DNM2, DRD4, DUSP22, EGLN3, EIF1AY, EIF2AK4, EIF4A3, EIF4EBP3, EIF4G3, EPHB1, ERCC1, ERN1, ERP29, ETV6, FAABTP, FCER1A, FERMT3, FLNB, FLT3, FMNL3, GNA15, GNB1, GPATCH11, GPM6B, GRAMD1B, GTF2I, HIGD1A, HINT1, HIP1, HS3ST3B1, HSPBP1, IDH3A, IFIT2, IFNAR1, IGFBP3, IGFLR1, IL3RA, INPP4A, IQSEC1, IRF2BP2, IRF7, ITGAE, ITPR2, KCNK17, KCTD5, KIF5B, KMO, KRT5, LAIR1, LAMP5, LGMN, LHFPL2, LILRA4, LILRB4, LIMD1, LRRC26, LRRK1, MAP1A, MAP2K6, MAP3K21, MAPKAPK2, MCOLN2, MDFIC, MDM4, MFSD12, MIDEAS, MIF4GD, MILR1, MLF2, MOB1A, MOB1B, MRPL36, MTDH, MX1, MYCL, MYO1E, MYO9A, N4BP2, NADK, NCAPG2, NEK8, NFATC2IP, NGLY1, NINJ1, NLRP7, NME4, NOPCHAP1, NOTCH4, NPC1, NRDC, NREP, NUDT11, OGT, OPN3, OS9, OTULINL, P2RY14, P2RY6, P3H2, PACSIN1, PAIP1, PARVB, PAXX, PBX3, PDXP, PFKFB2, PGGT1B, PHB1, PHEX, PLD4, PLEKHD1, PLXNA4, POLB, PPM1J, PPP1R15A, PRKCB, PROC, PTBP3, PTCRA, PTGDS, PTRHD1, PTTG1IP, RABGAP1L, RASD1, RBX1, REPIN1, RNASEH2B, RNASET2, RNF11, RNF5, RPS6KA4, RUNX2, SCAF11, SCAMP5, SCARB2, SCN9A, SCRN1, SCT, SDC2, SEC61A1, SEPTIN11, SERPINF1, SETBP1, SFT2D2, SHD, SIDT1, SINHCAF, SLC15A4, SLC1A5, SLC25A52, SLC35F3, SLC38A2, SLC3A2, SLC7A11, SLC7A5, SLC9A7, SMIM5, SMPD3, SND1, SNRPN, SPINT2, SPN, ST14, ST3GAL2, SUSD1, TACC1, TARBP1, TASL, TBC1D4, TIMM13, TLR7, TLR9, TM9SF2, TMEM8B, TNFRSF21, TNNI2, TPM2, TRAF4, TRAM1, TRIM44, TRIM8, TSPYL2, TUBB6, TXN2, UBE2E2, UGCG, ULK1, USF2, USP24, VEGFB, VIPR2, VPS36, WNT10A, YPEL5, ZDHHC14, ZDHHC17, ZDHHC4, ZFAT, ZNF296, ZNF589, ZNF706, ZNRF2

Column: mmc10.xlsx-Cluster_25-gene
Genes (488): A1BG, ABHD15, ABI2, ADA2, ADI1, ADPGK, AEBP1, AFF3, AHI1, AKAP9, ALDH2, ALG2, ALOX5AP, ANTXR2, AP1S2, AP2S1, APEX1, APP, ARF1, ARHGAP17, ARHGAP18, ARHGAP27, ARID1B, ARID3A, ASIP, ASPH, ATG101, ATP13A2, ATP5F1B, ATP6V0A1, ATP6V0B, ATP6V0C, B4GALT1, BAG1, BCL11A, BCL7A, BLNK, BLTP2, BRI3, BST2, BTAF1, BTG2, BTK, C12orf75, CALM2, CANX, CAPG, CAT, CBFA2T3, CBX6, CCDC186, CCDC50, CCDC88A, CCR2, CCS, CD164, CD2AP, CD302, CD36, CD4, CD68, CD74, CDCA7L, CDH23, CDK2AP2, CDKN2D, CDYL, CERS6, CHAF1A, CHCHD2, CHD9, CHML, CIAO2A, CIB2, CIITA, CKS2, CLCN5, CLEC4C, CLIC3, CLN8, CMKLR1, CNDP2, CNP, CNPY3, COBLL1, COL26A1, COMMD6, COMT, COPE, CORO1C, CPNE3, CRYBG3, CSF2RA, CSF2RB, CSNK1E, CST3, CTSB, CTSC, CTSS, CTSZ, CUEDC1, CUX1, CUX2, CXCR3, CXXC5, CYB561A3, CYBA, CYBB, CYP46A1, CYSLTR1, CYTH4, DAAM1, DAB2, DBNL, DCK, DCPS, DDAH2, DERL3, DHTKD1, DNAJA1, DNAJB9, DNAJC3, DNAJC4, DNAJC7, DNASE1L3, DNM2, DPYSL2, DRD4, DUSP22, DUSP5, DYNLL1, EGLN3, EIF1AY, EIF2AK4, EIF4A3, EIF4EBP3, EIF4G3, EPHB1, ERCC1, ERN1, ERP29, ETV6, FAABTP, FAM43A, FCER1A, FCER1G, FCGRT, FCHSD2, FERMT3, FES, FEZ2, FGD2, FLNB, FLT3, FMNL3, FTH1, FUT7, GABARAP, GABARAPL2, GAPT, GAS6, GGA2, GLIPR1, GNA15, GNAQ, GNAS, GNB1, GNG5, GNG7, GPATCH11, GPM6B, GRAMD1B, GRN, GSN, GTF2I, GZMB, HERPUD1, HHEX, HIGD1A, HINT1, HIP1, HLA-DMA, HLA-DMB, HLA-DPA1, HLA-DPB1, HLA-DQA1, HLA-DQA2, HLA-DQB1, HLA-DRA, HLA-DRB1, HLA-DRB5, HM13, HS3ST3B1, HSP90B1, HVCN1, IDH3A, IFIT2, IFNAR1, IFNAR2, IGFBP3, IGFLR1, IL3RA, INPP4A, IQSEC1, IRF2BP2, IRF7, IRF8, ITGAE, ITM2C, ITPR2, JAML, JCHAIN, KCNK17, KCTD12, KCTD5, KIF5B, KMO, KRT5, KYNU, LAIR1, LAMP5, LAP3, LGMN, LHFPL2, LILRA4, LILRB4, LIMD1, LRRC26, LRRK1, LYN, MACROH2A1, MAN2B1, MANF, MAP1A, MAP2K6, MAP3K2, MAPKAPK2, MCOLN2, MDFIC, MDM4, MED13L, MEF2C, MFSD12, MGLL, MGST2, MIDEAS, MIF4GD, MILR1, MIS18BP1, MLEC, MLF2, MOB1A, MOB1B, MPEG1, MRPL36, MS4A6A, MTDH, MTPN, MX1, MYBL2, MYCL, MYDGF, MYO1E, MYO9A, MZB1, N4BP2, NADK, NAGK, NCF1, NDUFV2, NEK8, NFATC2IP, NGLY1, NIBAN3, NIN, NLRP7, NME2, NME4, NOPCHAP1, NOTCH4, NPC1, NPC2, NRDC, NREP, NRP1, NUCB2, NUDT1, OAS1, ODC1, OFD1, OGT, OPN3, OS9, OSTC, OTULINL, P2RY14, P2RY6, P3H2, P4HB, PACSIN1, PAIP1, PARK7, PARVB, PAXX, PBX3, PDIA4, PDXP, PFKFB2, PGGT1B, PHACTR1, PHB1, PHEX, PIK3AP1, PLAAT3, PLAC8, PLD4, PLEK, PLEKHD1, PLEKHO1, PLP2, PLXNA4, PLXNB2, PMEPA1, PNOC, POLB, PPIB, PPM1G, PPM1J, PPM1K, PPP1R14A, PPP1R14B, PPP1R15A, PRKCB, PROC, PRXL2A, PSAP, PSMA2, PTBP3, PTCRA, PTGDS, PTMS, PTPRE, PTRHD1, PTTG1IP, PYCARD, QKI, RAB11FIP1, RABGAP1L, RASD1, RASSF2, RBM47, RBX1, REPIN1, RNASE6, RNASEH2B, RNASEK, RNASET2, RNF11, RNF130, RNF5, RPN2, RPS6KA4, RRBP1, RUBCNL, RUNX2, SAMHD1, SCAF11, SCAMP5, SCARB2, SCN9A, SCRN1, SCT, SEC11C, SEC61A1, SEC61B, SEC61G, SEL1L3, SELENOS, SELL, SELPLG, SEPTIN11, SERP1, SERPINF1, SETBP1, SFT2D2, SH2B3, SHD, SHTN1, SIDT1, SINHCAF, SKAP2, SLC15A4, SLC1A5, SLC25A5, SLC35F3, SLC38A2, SLC3A2, SLC7A11, SLC7A5, SLC9A7, SMC6, SMCO4, SMIM14, SMIM5, SMPD3, SND1, SNRNP25, SNRPN, SNX18, SNX3, SNX9, SOX4, SPCS1, SPCS3, SPIB, SPINT2, SRP14, SSR3, SSR4, ST14, ST3GAL2, ST6GALNAC4, STMN1, STRBP, STX7, SULF2, SUSD1, SYK, TACC1, TAGLN2, TALDO1, TARBP1, TASL, TBC1D4, TCF4, TCL1A, TGFBI, TIMM13, TLR7, TLR9, TM9SF2, TMED10, TMEM14C, TMEM8B, TNFRSF21, TNFSF13B, TNNI2, TPM2, TPM4, TPP1, TRAF4, TRAM1, TRIM44, TRIM8, TSPAN13, TSPYL2, TUBB6, TXN, TXNDC5, TXNL4A, TYROBP, UBE2E2, UBE2J1, UCP2, UGCG, ULK1, UNC93B1, USF2, USP24, UVRAG, VAMP8, VEGFB, VIM, VIPR2, VPS36, WDFY2, WDFY4, WNT10A, YPEL5, ZDHHC14, ZDHHC17, ZDHHC4, ZEB2, ZFAT, ZNF296, ZNF589, ZNF706, ZNRF2

Column: mmc10.xlsx-Cluster_26-gene
Genes (341): ACTB, ACTG1, ACTR2, ADA2, ADAM28, ADAP2, ADISSP, AHNAK, AHR, AIF1, ALCAM, ALDH2, ANXA1, ANXA2, ANXA5, AP1S2, AP2S1, APLP2, ARF5, ARPC1B, ARPC3, ASAP1, ATG3, ATP1B1, ATP2B1, ATP5F1A, ATP5F1B, ATP6V0B, BACH1, BASP1, BATF3, BCL11A, BCL6, BID, BLVRB, BRI3, BRI3BP, BTK, C19orf38, C1orf162, C1orf54, CACNA2D3, CADM1, CALHM6, CALM2, CAPG, CAT, CBFA2T3, CCDC88A, CCND1, CCSER1, CD1C, CD1D, CD302, CD33, CD4, CD55, CD68, CD74, CD86, CD93, CDK2AP1, CFP, CIITA, CLEC10A, CLEC12A, CLEC4A, CLEC7A, CLEC9A, CLIC2, CLNK, CMTM6, CNPY3, COTL1, COX5A, CPNE3, CPPED1, CPVL, CRIP1, CRYBG3, CSF2RA, CSF3R, CST3, CSTA, CSTB, CTSH, CTSS, CTSZ, CTTNBP2NL, CXCL16, CYBA, DAPP1, DNAJC15, DNASE1L3, DPYSL2, DSE, DST, EIF2AK4, EIF3L, EIF4A1, EMILIN2, EMP1, ENHO, ENPP1, ENTPD1, EZR, FCER1A, FCER1G, FCGR2B, FCGRT, FCN1, FES, FGD2, FGL2, FGR, FKBP1A, FLT3, FNIP2, FOS, FOSB, FTH1, GABARAP, GAPDH, GCA, GDI2, GLIPR1, GNAI2, GNB4, GNG5, GPAT3, GRK3, GRN, GSN, GSTP1, H3-3A, HAVCR2, HCK, HDAC9, HLA-DMA, HLA-DMB, HLA-DOA, HLA-DPA1, HLA-DPB1, HLA-DQA1, HLA-DQA2, HLA-DQB1, HLA-DRA, HLA-DRB1, HLA-DRB5, IDO1, IFI30, IFITM3, IFNGR1, IGFBP7, IGFLR1, IGSF6, IL13RA1, IL18, IL1B, IL6R, IMPA2, IRF8, ITGAX, ITPRIPL2, JAK2, JAML, JUNB, KCNK6, KCTD12, KIAA0930, KLF4, LACTB, LAMTOR1, LAMTOR2, LAP3, LGALS1, LGALS2, LGALS3, LGALS9, LILRB3, LMNA, LMO2, LPCAT2, LPP, LRRC25, LRRFIP1, LRRK1, LRRK2, LSP1, LST1, LTBR, LY86, LYL1, LYN, LYZ, MACROH2A1, MAN2B1, MARCKS, MEF2C, METRNL, MFSD1, MGST2, MIS18BP1, MNDA, MPEG1, MS4A6A, MS4A7, MTDH, MTPN, MYADM, MYCL, MYD88, MYL6, NAGA, NAGK, NAP1L1, NAV1, NCF2, NDRG2, NME2, NOPCHAP1, NOTCH2, NPC2, OAZ1, OGFRL1, OTULINL, P2RY13, P2RY14, P2RY6, PABPC1, PAK1, PARVG, PEA15, PGLS, PHACTR1, PKM, PLBD1, PLD4, PLEKHO1, PLXDC2, POU2F2, PPA1, PPP1R14B, PPT1, PRCP, PRELID1, PSAP, PTMS, PTPRE, PTRHD1, PTTG1IP, PYCARD, QKI, RAB11FIP1, RAB31, RAB32, RAB7A, RAB7B, RAC1, RASSF4, RBPJ, RGS10, RGS18, RHOB, RNASE6, RNASEK, RNASET2, RNF130, RNH1, RPS24, RTN4, RUFY3, S100A10, S100A11, S100A6, SAMHD1, SAT1, SCIMP, SEC11A, SEMA4A, SERPINB1, SFT2D2, SH2B3, SHTN1, SLAMF8, SLC24A4, SLC25A3, SLC25A5, SLC25A6, SLC31A2, SLC43A2, SLC8A1, SMCO4, SNX3, SOX4, SPECC1, SPI1, SPINT2, STX7, SULF2, SYK, SYNGR2, TAGLN2, TALDO1, TBC1D9, TGFBI, THEMIS2, TIMP1, TIMP2, TKT, TMEM14C, TMSB10, TNFAIP2, TNFSF13B, TPI1, TPM3, TPM4, TPP1, TSPAN33, TSPO, TUBA1A, TUBA1B, TYMP, TYROBP, UNC93B1, UVRAG, VAMP8, VCAN, VIM, VSIG4, VSIR, WARS1, WDFY2, WDFY4, WSB1, XCR1, YBX1, YBX3, YWHAE, ZFHX3, ZNF385A

Column: mmc10.xlsx-Cluster_27-gene
Genes (544): ABCC3, ABI3, ABRACL, ACAA1, ACTB, ACTR2, ADA2, ADAMTSL4, ADAP2, ADCY7, ADGRE1, ADGRE2, ADGRE5, ADISSP, AGPAT3, AIF1, ALDH3B1, ALOX5, ANKRD13D, ANXA2, ANXA5, AP1S2, AP2A1, APLP2, APOBEC3A, ARAP1, ARHGAP27, ARID3A, ARPC1B, ARPC2, ARPC3, ARPC4, ARPC5, ARRB1, ARRB2, ASAH1, ASAP1, ATG3, ATP1B3, ATP2B1, ATP6V0B, ATP6V0C, ATP6V0D1, ATP6V1B2, BACH1, BATF3, BCL2A1, BID, BLOC1S1, BLVRA, BLVRB, BRI3, BTK, C19orf38, C1QA, C1QB, C1orf162, C3AR1, C5AR1, C9orf72, CALHM2, CALHM6, CALM2, CALML4, CAMK1, CAP1, CAPNS1, CAPZA1, CAPZA2, CAPZB, CARD16, CASP1, CBL, CCDC88A, CCPG1, CD300A, CD300C, CD300E, CD300LF, CD302, CD33, CD37, CD4, CD55, CD68, CD74, CD86, CDA, CDC42, CDC42EP2, CDH23, CDK2AP1, CDKN1C, CEBPA, CEBPB, CERT1, CFD, CFP, CHCHD10, CHST15, CHST2, CIMAP1B, CKB, CLEC12A, CLEC7A, CMTM6, CNIH4, COTL1, CPPED1, CPVL, CSF1R, CSF3R, CSK, CST3, CSTA, CSTB, CTBP2, CTNNA1, CTSB, CTSC, CTSH, CTSL, CTSS, CTSZ, CUX1, CX3CR1, CXCL16, CYBA, CYBB, CYRIA, DCP2, DEDD2, DENND10, DENND3, DIAPH2, DICER1, DMXL2, DNAJA1, DOCK2, DOCK5, DOK3, DPEP2, DRAP1, DUSP1, DUSP5, DUSP6, EFHD2, EHBP1L1, EIF4A1, EIF4EBP1, EMILIN2, EMP3, ENY2, EPB41L3, ERICH1, EVI2B, EVI5, FAM110A, FCER1G, FCGR2A, FCGR3A, FCGRT, FCN1, FGD2, FGD4, FGL2, FGR, FKBP15, FKBP1A, FLII, FLNA, FOS, FPR1, FRAT2, FRY, FTH1, FTL, GABARAP, GBP1, GBP2, GCA, GCH1, GDI2, GIMAP8, GLIPR1, GLUL, GNAI2, GNB2, GNB4, GNG5, GNS, GPBAR1, GRB2, GRINA, GRK2, GRK3, GRN, GSTO1, GSTP1, H3-3A, HCK, HCLS1, HES4, HHEX, HIGD2A, HK1, HK3, HLA-DPA1, HLA-DPB1, HLA-DRA, HLA-DRB1, HLA-DRB5, HM13, HMOX1, HRH2, HSBP1, HSPA1A, ICAM4, IER5, IFI30, IFIT2, IFIT3, IFITM2, IFITM3, IFNGR2, IGSF6, IL10RB, IL3RA, IMPDH1, INSIG1, IQGAP1, IQSEC1, IRAK3, ITGA4, ITGAL, ITGAX, ITGB2, ITM2B, JAK2, JAML, JPT1, JUNB, KCNE3, KDM1B, KIAA0513, KIAA0930, KLF3, KLF4, KMT2C, KYNU, L1TD1, LACTB, LAMTOR4, LAPTM4A, LAPTM5, LCP1, LEPROT, LFNG, LGALS1, LGALS3, LGALS9, LILRA1, LILRA2, LILRA5, LILRB1, LILRB2, LILRB3, LMO2, LPCAT2, LRP1, LRRC25, LRRFIP1, LRRK2, LSP1, LST1, LTA4H, LY6E, LYL1, LYN, LYPD2, LYST, LYZ, M6PR, MACROH2A1, MAFB, MAP2K3, MAP3K1, MAPKAPK3, MARCKS, MBD2, MCOLN1, MCTP1, MEF2C, MEFV, METRNL, MIDN, MIS18BP1, MNDA, MOB1A, MPEG1, MS4A4A, MS4A7, MSN, MTPN, MTSS1, MYD88, MYL6, MYO1F, MYO1G, MYOF, NAAA, NADK, NAGA, NAGK, NAMPT, NAP1L1, NAPRT, NCF2, NCKAP1L, NEURL1, NFKBIZ, NINJ1, NOTCH2, NPC2, NRGN, NUDT16, NUDT3, NUMB, NUP214, OAS1, OAZ1, OAZ2, OGFRL1, OSBPL11, P2RX1, P2RY13, PAG1, PAK1, PARP14, PCGF5, PDLIM5, PDXK, PECAM1, PGK1, PGLS, PHTF2, PIK3AP1, PIK3CG, PILRA, PKN1, PLAGL2, PLAUR, PLCB2, PLD4, PLEKHO1, PLEKHO2, PLXNB2, PLXNC1, PNPLA6, POLD4, POU2F2, PPM1F, PPM1N, PPP1CB, PPT1, PRAM1, PRDX1, PRELID1, PRKACA, PRKAR1A, PSAP, PSEN1, PSMA4, PTGES3, PTGIR, PTP4A2, PTP4A3, PTPN18, PTPN6, PTPRJ, PYCARD, QKI, RAB10, RAB31, RAB32, RAB8A, RABGAP1L, RAC1, RALB, RAP1B, RARA, RASSF4, REL, RELT, RGS18, RGS19, RGS2, RHOA, RHOB, RHOC, RHOG, RHOQ, RILPL2, RIN3, RNASEK, RNASET2, RNF13, RNF130, RNF141, RNF144B, RNF149, RNH1, RRAS, RTN3, RTN4, RXRA, S100A11, S100A4, S100A6, S100A9, SAMHD1, SAT1, SCARB2, SCIMP, SCLT1, SCPEP1, SCRN1, SDCBP, SEC11A, SEC14L1, SECTM1, SELPLG, SERP1, SERPINA1, SFT2D2, SH2B3, SH3BGRL, SH3BGRL3, SH3BP2, SIDT2, SIGLEC10, SKAP2, SLC11A1, SLC15A3, SLC16A3, SLC1A5, SLC24A4, SLC25A5, SLC25A6, SLC2A6, SLC31A2, SLC43A2, SLC7A7, SLC8A1, SMAP2, SMCO4, SNAP23, SNN, SNX10, SNX18, SNX2, SNX27, SOD2, SPATA6, SPI1, SPN, SRGN, SSH2, STAT2, STX11, STX7, STXBP2, SUPT4H1, SVIL, SWAP70, SYNGR2, TAGLN, TALDO1, TBC1D8, TBXAS1, TCF7L2, TCIRG1, TENT5A, TESC, TET2, TGFBI, THEMIS2, TIMP1, TIMP2, TKT, TLE4, TLN1, TLR4, TMBIM4, TMEM176B, TMPO, TNFAIP2, TNFRSF1B, TNFSF10, TNFSF13, TNFSF13B, TPI1, TPM3, TPPP3, TRAPPC5, TRIM38, TRIM8, TSC22D3, TSPAN14, TSPO, TUBA1A, TUBA1B, TUT7, TYMP, TYROBP, UBE2J1, UBE2R2, UNC119, UNC93B1, UTRN, VAMP5, VASP, VMO1, VMP1, VPS29, VPS35, VPS53, VSIR, WARS1, WAS, WASF2, WASHC4, WDR11, WSB1, YBX1, YPEL2, ZBTB7A, ZEB2, ZFAND5, ZNF106, ZNF385A, ZNF703, ZNF706, ZYX

Column: mmc10.xlsx-Cluster_28-Unnamed_0
Genes (167): AAMDC, ABI3BP, AHCY, ALDH1A2, ALDH3A2, ANXA3, AP1M2, AQP1, ASPHD1, BCAM, BMP3, BNC1, BNC2, C19orf33, C1R, C1S, C2, C3, CALB2, CAVIN3, CCDC80, CD9, CDC42EP1, CFAP36, CFB, CFH, CHCHD6, CLDN15, CLIC5, CLU, CMBL, COL3A1, COL6A1, COPZ2, CPB1, CPE, CRYAB, CST6, CTDSPL, CTTN, CXADR, CYBRD1, CYS1, DCN, DMKN, DSP, ECRG4, EEF2, EFEMP1, EID1, EPCIP, EPHB6, EPS8, FABP4, FAM114A1, FBXO2, FGFR1, FILIP1L, FLRT2, FSTL1, FXYD1, GATA6, GPM6A, GSTM3, HCFC1R1, HDDC2, HNRNPA1, HSPB2, HTRA1, HYI, ID4, IFT22, IGFBP5, IMPDH2, KLK11, KRT18, KRT19, KRT7, KRT8, LAMA4, LHX9, LMO4, MEDAG, MEOX2, MGP, MMP23B, MOCS2, MPST, MRC2, MSLN, MT1E, MYL9, NBL1, NDN, NDUFS5, NEBL, NEO1, NFIC, NFIX, NHERF4, NNMT, NPR1, OBSL1, OGN, P4HA2, PARD3B, PARVA, PBX1, PDLIM4, PDZK1IP1, PERP, PGM1, PHGDH, PHYHIP, PKHD1L1, PLAC9, PLLP, PMP22, PRG4, PROCR, PRR15, PRR15L, PTGIS, PTPRF, RAB13, RAB34, RACK1, RAET1E, RAMP1, RARRES2, RASSF8, RBPMS, REC8, REEP1, RPL15, RPL3, RPL7A, RPL8, RPLP0, RPS9, RRAS2, RSPO1, SELENBP1, SEMA3C, SLC39A8, SLPI, SMARCD3, ST13, SULF1, TAX1BP3, TCEA3, TCEAL2, TCEAL4, TGM1, TMEM98, TNXB, TPD52L1, TPM1, TRIP6, TST, UACA, UPK1B, UPK3B, UROD, WWC2, XPNPEP2, ZNF358

Column: mmc10.xlsx-Cluster_28-gene
Genes (288): AAMDC, ABI3BP, ACTG1, ADH1B, ADI1, ADIRF, AEBP1, AFDN, AHCY, ALDH1A2, ALDH2, ALDH3A2, ANXA3, AP1M2, APP, AQP1, ARHGAP18, ARL4D, ASPH, ASPHD1, BASP1, BCAM, BCO2, BEX3, BLVRB, BMP3, BNC1, BNC2, BRI3, C19orf33, C1R, C1S, C2, C3, CALB2, CALD1, CARHSP1, CAV1, CAV2, CAVIN1, CAVIN3, CCDC80, CD151, CD9, CDC42EP1, CDCA7L, CDK2AP1, CFAP36, CFB, CFD, CFH, CHCHD6, CHP1, CLDN15, CLIC3, CLIC5, CLU, CMBL, COBLL1, COL3A1, COL6A1, COL6A2, COPRS, COPZ2, COXFA4, CPB1, CPE, CRIM1, CRIP1, CRIP2, CRYAB, CSRP1, CST3, CST6, CTDSPL, CTTN, CXADR, CYB5A, CYBRD1, CYS1, CYSTM1, DAB2, DCN, DDAH2, DMKN, DSP, DSTN, DYNLL1, ECRG4, EEF1A1, EEF2, EFEMP1, EID1, EPCIP, EPHB6, EPHX1, EPS8, EZR, FABP4, FAM114A1, FBXO2, FGFR1, FHL1, FILIP1L, FIS1, FLRT2, FRMD4B, FSTL1, FTH1, FXYD1, GAS6, GATA6, GNG10, GNG11, GPM6A, GSTM3, GSTP1, HCFC1R1, HDDC2, HEBP1, HNMT, HNRNPA1, HSBP1, HSP90AB1, HSPB1, HSPB2, HTRA1, HYI, ID1, ID4, IFI27, IFITM3, IFT22, IGFBP5, IL18, IMPDH2, INMT, ITLN1, KIF22, KLK11, KRT18, KRT19, KRT7, KRT8, LAMA4, LDHA, LGALS2, LGALS3, LGALS3BP, LHX9, LMNA, LMO4, MAL2, MARCKS, MEDAG, MEOX2, MGLL, MGP, MIF, MMP23B, MOCS2, MPST, MRC2, MSLN, MSRB2, MT1E, MYL9, NBL1, NDN, NDUFS5, NEBL, NECTIN2, NEO1, NFIA, NFIB, NFIC, NFIX, NHERF4, NME2, NME4, NNMT, NPC2, NPDC1, NPM1, NPR1, NR2F2, NUPR1, OBSL1, ODC1, OGN, P4HA2, PARD3B, PARVA, PBX1, PDLIM4, PDZK1IP1, PERP, PGM1, PHGDH, PHYHIP, PKHD1L1, PLAAT3, PLAC9, PMP22, PRDX5, PRDX6, PRG4, PROCR, PRR15, PRR15L, PTGIS, PTMS, PTPRF, QPRT, RAB13, RAB34, RACK1, RAET1E, RAMP1, RARRES2, RASSF8, RBP1, RBP4, RBPMS, REC8, REEP1, RPL15, RPL24, RPL3, RPL7, RPL7A, RPL8, RPLP0, RPS24, RPS9, RRAS, RSPO1, S100A10, S100A13, S100A16, S100A6, SELENBP1, SELENOP, SEMA3C, SERPING1, SLC25A6, SLC39A8, SLC4A4, SLC7A7, SLPI, SMARCD3, SOX4, SPARC, SPATS2L, ST13, SULF1, TAX1BP3, TCEA3, TCEAL2, TCEAL4, TCEAL9, TFPI2, TGM1, TIMP1, TIMP2, TIMP3, TJP1, TM4SF1, TMEM176A, TMEM176B, TMEM219, TMEM98, TMT1A, TNXB, TPD52L1, TPM1, TPM2, TPT1, TRIP6, TST, UACA, UPK1B, UPK3B, UROD, WWC2, YBX3, YWHAE, ZNF358

Column: mmc11.xlsx-Cluster0-Unnamed_0
Genes (9): CTSW, ETS1, FOS, FOSB, HLA-DRB5, KLRB1, RPL27A, RPS20, RPS26

Column: mmc11.xlsx-Cluster1-Unnamed_0
Genes (5): FOS, IER2, RPL27A, RPS20, SIRAL2

Column: mmc11.xlsx-Cluster3-Unnamed_0
Genes (15): CCL4L2, CTSW, FOS, FOSB, HLA-DRB5, ID2, IFNG, JUN, KLRB1, KLRC1, NKG7, RGS1, RPS20, RPS26, SIRAL2

Column: mmc11.xlsx-Cluster4-Unnamed_0
Genes (5): FOS, FOSB, IER2, JUN, RPS20

Column: mmc11.xlsx-Cluster6-Unnamed_0
Genes (6): FOS, FOSB, IER2, IL32, JUN, TSC22D3

Column: mmc11.xlsx-Cluster7-Unnamed_0
Genes (6): DUSP1, FOS, FOSB, IER2, JUN, RPL8

Column: mmc11.xlsx-Cluster8-Unnamed_0
Genes (5): FOS, IER2, RPS20, S100B, SIRAL2

Column: mmc11.xlsx-Cluster9-Unnamed_0
Genes (23): EEF1A1, ETS1, H2AC20, HCST, ITGA4, KLRD1, KLRK1, LCP1, MBNL1, MT-ATP8, MT-CO3, MT-ND4, MT2A, MYOM2, NCOR2, PARP8, RPL27A, RPL38, RPL4, RPL8, RPS20, RPS29, SYNE1

Column: mmc11.xlsx-Cluster12-Unnamed_0
Genes (11): CD69, CTSW, DUSP1, FGFBP2, FOS, FOSB, JUN, KLRB1, NKG7, RPS20, SIRAL2

Column: mmc11.xlsx-Cluster13-Unnamed_0
Genes (15): CD69, CD74, CXCR4, FOS, HLA-DQA2, HLA-DRB5, RPL13A, RPL23, RPL27A, RPL38, RPL8, RPS20, RPS26, S100A10, SMDT1

Column: mmc11.xlsx-Cluster15-Unnamed_0
Genes (9): CRIP1, DUSP6, GNLY, NAMPT, RPL8, RPS25, RPS26, SIRAL2, SOD2

Column: mmc11.xlsx-Cluster16-Unnamed_0
Genes (7): C1orf56, CCL5, CD69, FGFBP2, FOS, FOSB, IER2

Column: mmc11.xlsx-Cluster17-Unnamed_0
Genes (8): CXCR4, FCRL5, HLA-DRB5, RPL27A, RPL8, RPS20, RPS26, SCIMP

Column: mmc11.xlsx-Cluster18-Unnamed_0
Genes (7): IL7R, RPL13A, RPL27A, RPS20, RPS26, SIRAL2, SMDT1
